Source: Rummagene, which extracts columns of genes from supplementary tables. Genes are given as human symbols even where the study used another organism, and not in the table's order.

Genes (14): BBS9, C12orf57, C2, C3, C4A, C5, C6, C7, C9, NUCLEOLIN, PLAC8, POLR3H, SUPT20H, TBL1XR1
Column: v1.xml-Table_4-Cheese_WheelNumber

Paper: PMC13565523
